Paper: PMC11817626
Source: Rummagene, which extracts columns of genes from supplementary tables. Genes are given as human symbols even where the study used another organism, and not in the table's order.

Column: cells-14-00215.nxml-Table_2-Gene_Symbol
Genes (7): ALPK2, LTA, ROPN1, TP63, HPGD, SYNPO2, ACTB
